Paper: PMC8509619
Source: Rummagene, which extracts columns of genes from supplementary tables. Genes are given as human symbols even where the study used another organism, and not in the table's order.

Column: ijms-22-10719.nxml--B7_Family_Ligands
Caption: CD28 and Cytotoxic T-Lymphocyte Antigen 4 (CTLA-4) and act as their ligands (Figure 1, **Table 1**)  Classification of the B7 family ligands and their receptorsB7-1B7-2B7-H1B7-DCB7-H2B7-H3B7-H4B7-H5B7-H6B7-H7ILDR2
Genes (9): CD276 CD80 CD86 HHLA2 ICOSLG ILDR2 NCR3LG1 PDCD1LG2 VTCN1
